Paper: PMC6236312
Gene lists read by software from the paper's tables and supplementary files (Rummagene). Names were converted to human gene symbols, whatever the organism studied; row order is not kept.

Column: mmr-18-06-5379.nxml--Unnamed_1
Caption: as internal control. Sequences of the primers used in the study are presented in **Table I**  Primer sequences used in the present studyGeneMerlinSAV1MST1MST2LATS1LATS2YAP1YAPAKT1BCL2TP53BAXBCL2L1TRADDFASCASP8FADDCASP3Homo-actin
Genes (16): AKT1, BAX, BCL2, BCL2L1, CASP3, CASP8, FADD, FAS, LATS1, LATS2, MST1, SAV1, STK3, TP53, TRADD, YAP1
